Source: Rummagene, which extracts columns of genes from supplementary tables. Genes are given as human symbols even where the study used another organism, and not in the table's order.

Genes (19): TOP1 SLFN11 EGFR ERBB3 PTP4A3 BRAF PIK3CA KRAS APC PTEN FBXW7 HRAS HSPH1 NTRK1 SMAD4 NT5E NRAS NOTCH1 CDX2
Column: kaup-13-05-1290751.nxml--Genes
Caption: CRC (Fig 1). The common somatic mutations of CRC patients have been summarized in **Table 1**  Common somatic mutations in colorectal cancer (data extracted from: https://civic.genome.wustl.edu/)BRAFKRASPIK3CAERBB3CDX2EGFRAPCNRASPTENNT5EHRASPTP4A3FBXW7SMAD4HSPH1NTRK1NOTCH1SLFN11TOP1

Paper: PMC5446063
